Source: Rummagene, which extracts columns of genes from supplementary tables. Genes are given as human symbols even where the study used another organism, and not in the table's order.

Genes (1019): AASS, ABAT, ABCA10, ABCA12, ABCB1, ABCC8, ABHD5, ACKR3, ACOT4, ACSL6, ACVR1C, ACYP2, ADAM21, ADAM23, ADAMTS13, ADAMTS2, ADCY1, ADCYAP1R1, ADORA1, ADORA2A, ADPRM, ADRA1D, AHCYL2, AIG1, AK8, ALDH1L2, ALDOC, ALPL, ALX4, AMBP, ANKDD1A, ANKFN1, ANKRD22, ANO1, ANO9, ANTXR2, AOAH, AP1S2, AP3B2, APBB2, ARC, ARFGEF3, ARHGAP28, ARHGAP31, ARHGEF2, ARHGEF4, ARID3B, ARL5B, ARRDC4, ARSD, ARSG, ARVCF, ASPHD2, ASPRV1, ATCAY, ATF3, ATOH8, ATP1A3, ATP1B2, ATP2A3, B3GAT1, B4GALNT3, BAMBI, BCAT1, BCL11A, BCL11B, BCL2A1, BDKRB1, BEAN1, BEGAIN, BEX2, BEX4, BFSP1, BHLHE41, BICDL1, BMF, BMP2, BMP4, BMP6, BPGM, BRINP1, BRINP2, BTG2, BTNL9, C12orf56, C1QTNF1, C1orf74, C2CD4C, C2orf15, C3AR1, C4BPA, C4BPB, C4orf50, C6orf58, CA4, CA8, CA9, CABP1, CACNA1A, CACNA2D2, CACNG7, CADPS2, CALB2, CAMK2N2, CAPRIN2, CARF, CARMIL2, CBFA2T3, CBLB, CBS, CCDC126, CCDC136, CCDC146, CCDC149, CCDC169, CCDC169-SOHLH2, CCDC170, CCDC69, CCDC92, CCL20, CCNB1IP1, CCND2, CD33, CD40, CD55, CD79A, CD82, CD8A, CDC42EP5, CDC50B, CDH23, CDH4, CDHR1, CDK18, CDRT4, CDYL2, CEACAM1, CEACAM6, CELF5, CEMIP, CEND1, CENPVL3, CES4A, CFAP20DC, CGB7, CHAC1, CHGB, CHP2, CHRD, CHRM4, CHRNA7, CHRNB2, CHRNB4, CHST1, CHST2, CHST6, CIMAP3, CLDN12, CLDN3, CLDN7, CNIH3, CNKSR2, CNNM1, CNRIP1, CNTFR, CNTNAP2, COL13A1, COL15A1, COL22A1, COL28A1, COL4A3, COL4A5, COL5A3, COLGALT2, COLQ, COX6B2, CPE, CPNE4, CPVL, CPZ, CRABP2, CRB3, CREB3L1, CREB3L3, CREB5, CREG2, CRIP3, CRISP3, CRISPLD1, CRTAC1, CRYM, CSF2, CSF2RA, CSF3, CST1, CSTA, CTSF, CTSH, CTTNBP2, CXCL2, CXCL3, CXCL8, CYB5R2, CYGB, CYP1A1, CYP1B1, CYP2R1, CYP2U1, CYP3A5, CYP4F12, CYP4V2, CYS1, CYSRT1, DAAM1, DACT1, DACT3, DAPK2, DBNDD2, DCDC2C, DCT, DDIT4L, DENND1C, DENND2D, DGAT2, DIRAS1, DISP2, DLG3, DLX4, DMRTA2, DNAAF11, DNAH3, DNAJC12, DNER, DOCK3, DOK1, DORIP1, DPP4, DRAXIN, DRC12, DRD1, DTNA, DTX1, DUSP10, DUSP15, DUSP6, DYDC2, EBF1, EBF4, EBI3, EDEM3, EFEMP2, EFHD1, EFNA2, EFNB3, EGR3, EGR4, EHD3, EHF, EIF2AK3, ELFN1, ELMOD1, ELOVL4, ELOVL7, EMID1, EML6, EMP1, EMP2, EN2, ENHO, ENPP4, ENTPD2, ENTREP2, EPHB6, EPOP, ERBB3, ERV3-1, ESYT3, EVI2B, F2RL2, F8, FAAH2, FABP6, FAM110C, FAM131B, FAM171B, FAM174B, FAM177B, FAM221A, FAM43A, FBLN5, FBN1, FBXL16, FBXO36, FBXW10, FCMR, FES, FEZ1, FFAR4, FGF13, FGF19, FGFR2, FHDC1, FHIT, FIBCD1, FKBP7, FKTN, FLRT3, FNDC11, FNIP2, FOXA3, FOXN2, FOXO1, FOXO4, FRMD3, FRMD5, FRRS1, FRRS1L, FTCDNL1, FUT3, FUT6, FXYD1, FXYD7, FZD8, GABARAPL1, GABPB2, GABRQ, GAL, GALNT12, GALNT16, GALNT5, GALNT9, GARIN1A, GAS7, GATA3, GATA5, GBGT1, GCH1, GDA, GDF7, GDPD1, GFRA1, GFY, GIPC3, GIPR, GJA3, GJB2, GK, GLCCI1, GLCE, GLRB, GLUL, GMPR, GNA15, GNAO1, GNG7, GNGT1, GOLGA7B, GOLGA8N, GOLT1A, GOLT1B, GPR141, GPR143, GPR146, GPR156, GPR160, GPR37, GPR4, GPR78, GPT2, GPX2, GRAMD1C, GREB1, GREB1L, GRID1, GRM4, GSTM3, GXYLT1, H2AC6, H2BC11, H2BC12, H2BC12L, H2BC4, H3C6, H4C14, H4C15, HACD4, HAP1, HAPLN3, HAS2, HBE1, HCK, HCN4, HECA, HENMT1, HES6, HHIP, HHLA2, HK2, HLA-DMA, HMBOX1, HMOX1, HMX1, HMX3, HOMER1, HOXB9, HOXC10, HOXD1, HPCAL4, HRH2, HS2ST1, HS3ST1, HS3ST3B1, HS6ST2, HSD11B1L, HTR7, HTRA3, ID4, IDI1, IDUA, IFITM10, IFNGR1, IGDCC4, IGF2, IGFBPL1, IGFL4, IGLON5, IGSF10, IL18R1, IL1A, IL1B, IL1R2, IL21R, IL23A, IL24, IL2RG, IL33, IL33R, IL34, IL7R, ILDR1, INHBE, INKA2, INSIG1, INSL3, INSYN2B, IQGAP2, IRX4, ISM1, ITFG1, ITGA1, ITGA10, ITGA7, ITGA9, ITGAX, ITGB8, ITIH6, JPH3, KALRN, KAZALD1, KAZN, KCNAB2, KCNC3, KCNG1, KCNH2, KCNJ2, KCNJ4, KCNK13, KCNK3, KCNK6, KCNK9, KCNMB4, KCNN1, KCNS3, KCTD19, KDELR3, KDM7A, KHDRBS3, KIAA0040, KIAA0513, KIF1A, KIF21B, KIF5C, KIRREL2, KISS1, KLHDC8A, KLHL24, KLHL35, KLRG1, KRT222, LAYN, LCA5, LCN12, LCP1, LGALSL, LHFPL4, LHPP, LHX1, LHX6, LINC02210-CRHR1, LIPG, LIPH, LMO2, LMX1B, LONRF3, LPXN, LRATD1, LRIG1, LRMDA, LRRC32, LRRC4B, LRRN2, LSAMP, LSR, LY96, LYNX1, LYPD3, LZTS3, MAFA, MAGEA2, MAGEA2B, MAGEA9, MAGEA9B, MAGEB6, MAGEC2, MAGED4, MAGED4B, MAGEH1, MAN1A1, MAN1C1, MAN2A1, MANSC1, MAP6, MAPT, MASP1, MAT1A, MCEMP1, MCMDC2, MED12L, MEGF11, MEIOB, MEIOSIN, MESP2, MFHAS1, MFSD2A, MGAT3, MGAT4C, MICU3, MINAR1, MISP3, MLXIPL, MMP1, MMP10, MMP11, MMP2, MMP9, MOB3B, MOCS1, MOXD1, MPC1, MPZ, MS4A15, MSMO1, MT1F, MTSS1, MTURN, MUC13, MUC3A, MYCL, MYO1D, MYOM1, MYPN, MYT1, MYZAP, NACAD, NANOS3, NAT9, NEBL, NEFM, NES, NEU1, NFASC, NFATC4, NGFR, NHLRC3, NHSL2, NIBAN1, NID1, NID2, NIPAL2, NLRC4, NLRP1, NMB, NME8, NMNAT1, NMNAT2, NMRK1, NNT, NOTUM, NOVA2, NPHS1, NPIPB6, NPIPB7, NPIPB8, NPNT, NPTXR, NPY1R, NR4A2, NREP, NRN1, NRXN2, NTN1, NTN5, NUTM2A, NUTM2D, NYAP1, NYNRIN, OGDHL, OLFM1, OLFML2B, OLR1, ONECUT2, OR2I1, OSCAR, OTULINL, OXCT1, OXTR, P2RX4, P3H1, P3R3URF-PIK3R3, PAGE1, PAK3, PAPPA2, PAQR8, PARM1, PCBP3, PCDH1, PCOLCE2, PCSK6, PCSK9, PCYOX1L, PDCD1LG2, PDGFB, PDGFD, PDLIM3, PDZD4, PELI1, PER1, PGBD5, PGPEP1, PHOSPHO1, PI3, PID1, PIEZO2, PIGR, PIK3AP1, PIK3R3, PIPOX, PKIA, PLA1A, PLA2G4A, PLA2G4C, PLD5, PLEK, PLEKHG1, PLEKHH2, PLGLB1, PLGLB2, PLXDC1, PLXNA2, PLXNC1, PNMA3, PNMA8A, PODXL2, POU6F1, PPARA, PPARD, PPEF1, PPM1N, PPP1R14C, PPP1R1A, PPP1R1C, PPP1R3C, PRCD, PRDM1, PRICKLE1, PRKCB, PRKCG, PRKN, PROS1, PROX1, PRR20G, PRSS12, PRSS22, PRSS27, PRSS3, PRSS57, PRUNE2, PSD2, PTAFR, PTGER2, PTGER4, PTGS2, PTH2, PTP4A3, PTPRE, PTPRN2, PTPRR, PURG, PXDN, PXYLP1, PYCR1, RAB11FIP4, RAB37, RAB39B, RAC2, RALGPS1, RASA4, RASA4B, RASAL1, RASD1, RASEF, RASGEF1C, RASGRP1, RASL12, RASSF4, RASSF5, RASSF8, RBFOX3, RBP1, RBP4, RCN3, RCOR2, RCSD1, RDH10, REPS2, RETREG1, RFPL4A, RFPL4AL1, RFTN2, RGCC, RGL1, RHBDL3, RHCG, RILPL2, RIMBP2, RIMKLA, RLF, RNF144B, RNF212, ROBO3, RPS6KA2, RPS6KL1, RRAD, RRAGD, RTN2, RYR1, SAA2, SAA2-SAA4, SAMD12, SATB2, SAXO4, SBK1, SCAMP5, SCARA5, SCD, SCG2, SCN3B, SCN4A, SCN4B, SDC2, SDK1, SDK2, SDR42E1, SEC24A, SEC31B, SELE, SERPINB2, SERPINB7, SERPINE2, SERPINF2, SFRP5, SGPP2, SGSM1, SH2B3, SH2D3C, SH3PXD2A, SH3RF3, SH3TC1, SH3YL1, SHANK1, SHC2, SHC4, SHH, SHISA9, SHISAL1, SHOX2, SHROOM2, SIDT1, SKIL, SLAIN1, SLAMF7, SLC13A5, SLC16A11, SLC16A13, SLC16A2, SLC17A7, SLC1A1, SLC1A2, SLC1A4, SLC22A17, SLC22A31, SLC25A45, SLC26A9, SLC2A13, SLC30A3, SLC31A2, SLC40A1, SLC4A11, SLC51B, SLC52A1, SLC5A5, SLC6A1, SLC6A12, SLC6A15, SLC6A17, SLC7A10, SLC8A1, SLC8A2, SLCO2B1, SLFN12L, SLFN5, SLIT1, SLIT2, SLPI, SMAD9, SMCO2, SMIM24, SMIM3, SMIM39, SMOC1, SMPDL3B, SNAP91, SNCA, SNED1, SNX16, SOX4, SOX8, SPANXB1, SPINT1, SPTBN4, SPTSSB, SQLE, SSTR2, ST6GAL2, ST6GALNAC2, STAC, STAC2, STAC3, STARD4, STARD8, STAT5A, STMN4, STOX1, STX11, SUCO, SUSD4, SUSD6, SWT1, SYCP2, SYN1, SYNGR3, SYP, SYT1, SYT5, SYT7, SYT9, TBC1D8B, TBX3, TBXAS1, TC2N, TCEAL5, TCIM, TCN1, TCP11X1, TCP11X2, TDO2, TDRD5, TENT5A, TEX19, TFF1, TFR2, TGFBR3, THAP2, THRB, THY1, TIMM10B, TIMP1, TIMP3, TINCR, TJP3, TLE2, TLR2, TLR4, TLR5, TMC4, TMEFF1, TMEFF2, TMEM108, TMEM117, TMEM121B, TMEM130, TMEM145, TMEM150C, TMEM151A, TMEM163, TMEM169, TMEM170B, TMEM171, TMEM178B, TMEM179, TMEM221, TMEM255A, TMEM26, TMEM38A, TMEM41B, TMEM45A, TMEM52B, TMEM59L, TMEM61, TMEM86A, TMTC2, TNFRSF1B, TNFRSF21, TNFRSF9, TNFSF15, TNRC6C, TP53INP2, TP63, TPK1, TPPP3, TPST1, TRAF1, TRIB2, TRIM15, TRIM31, TRIM73, TRIM74, TRMT10A, TRO, TRPV3, TSACC, TSC22D3, TSPAN10, TSPAN11, TSPAN2, TSPAN33, TTC13, TTC39B, TTC9, TTLL6, TTLL7, TTYH2, TUBB8, TXNIP, TXNRD3, UBD, UBE2QL1, UGT8, ULBP1, ULBP3, UNC13A, UNC5B, UPK1A, USH1C, USH1G, UST, VCAM1, VCX, VCX3A, VCX3B, VCY, VCY1B, VLDLR, VNN1, VSIG1, VSTM2L, VWA3A, VWA5B2, WIPF3, WIPI1, WNK3, WNT11, WSCD1, YBX2, YPEL2, ZBED3, ZDBF2, ZFHX2, ZFP92, ZFR2, ZMAT3, ZNF117, ZNF197, ZNF28, ZNF365, ZNF470, ZNF554, ZNF570, ZNF571, ZNF583, ZNF585A, ZNF585B, ZNF641, ZNF697, ZNF700, ZNF813, ZNF841, ZNRF1, ZSWIM5
Column: media-3.xlsx-A549_UPREGULATED_ALL-Unnamed_0

Genes (1019): AASS, ABAT, ABCA10, ABCA12, ABCB1, ABCC8, ABHD5, ACKR3, ACOT4, ACSL6, ACVR1C, ACYP2, ADAM21, ADAM23, ADAMTS13, ADAMTS2, ADCY1, ADCYAP1R1, ADORA1, ADORA2A, ADPRM, ADRA1D, AHCYL2, AIG1, AK8, ALDH1L2, ALDOC, ALPL, ALX4, AMBP, ANKDD1A, ANKFN1, ANKRD22, ANO1, ANO9, ANTXR2, AOAH, AP1S2, AP3B2, APBB2, ARC, ARFGEF3, ARHGAP28, ARHGAP31, ARHGEF2, ARHGEF4, ARID3B, ARL5B, ARRDC4, ARSD, ARSG, ARVCF, ASPHD2, ATCAY, ATF3, ATOH8, ATP1A3, ATP1B2, ATP2A3, B3GAT1, B4GALNT3, BAMBI, BCAT1, BCL11A, BCL11B, BCL2A1, BDKRB1, BEAN1, BEGAIN, BEX2, BEX4, BFSP1, BHLHE41, BICDL1, BMF, BMP2, BMP4, BMP6, BPGM, BRINP1, BRINP2, BTG2, BTNL9, C12orf56, C1QTNF1, C1orf74, C2CD4C, C2orf15, C3AR1, C4BPA, C4BPB, C4orf50, C6orf58, CA4, CA8, CA9, CABP1, CACNA1A, CACNA2D2, CACNG7, CADPS2, CALB2, CAMK2N2, CAPRIN2, CARF, CARMIL2, CBFA2T3, CBLB, CBS, CCDC126, CCDC136, CCDC146, CCDC149, CCDC169, CCDC169-SOHLH2, CCDC170, CCDC69, CCDC92, CCDC92B, CCL20, CCNB1IP1, CCND2, CD33, CD40, CD55, CD79A, CD82, CD8A, CDC42EP5, CDC50B, CDH23, CDH4, CDHR1, CDK18, CDRT4, CDYL2, CEACAM1, CEACAM6, CELF5, CEMIP, CEND1, CENPVL3, CES4A, CFAP20DC, CGB7, CHAC1, CHGB, CHP2, CHRD, CHRM4, CHRNA7, CHRNB2, CHRNB4, CHST1, CHST2, CHST6, CIMAP3, CLDN12, CLDN3, CLDN7, CNIH3, CNKSR2, CNNM1, CNRIP1, CNTFR, CNTNAP2, COL13A1, COL15A1, COL22A1, COL28A1, COL4A3, COL4A5, COL5A3, COLGALT2, COLQ, COX6B2, CPE, CPNE4, CPVL, CPZ, CRABP2, CRB3, CREB3L1, CREB3L3, CREB5, CREG2, CRIP3, CRISP3, CRISPLD1, CRTAC1, CRYM, CSF2, CSF2RA, CSF3, CST1, CSTA, CTSF, CTSH, CTTNBP2, CXCL2, CXCL3, CXCL8, CYB5R2, CYGB, CYP1A1, CYP1B1, CYP2R1, CYP2U1, CYP3A5, CYP4F12, CYP4V2, CYS1, CYSRT1, DAAM1, DACT1, DACT3, DAPK2, DBNDD2, DCDC2C, DCT, DDIT4L, DENND1C, DENND2D, DGAT2, DIRAS1, DISP2, DLG3, DLX4, DMRTA2, DNAAF11, DNAH3, DNAJC12, DNER, DOCK3, DOK1, DORIP1, DPP4, DRAXIN, DRC12, DRD1, DTNA, DTX1, DUSP10, DUSP15, DUSP6, DYDC2, EBF1, EBF4, EBI3, EDEM3, EFEMP2, EFHD1, EFNA2, EFNB3, EGR3, EGR4, EHD3, EHF, EIF2AK3, ELFN1, ELMOD1, ELOVL4, ELOVL7, EMID1, EML6, EMP1, EMP2, EN2, ENHO, ENPP4, ENTPD2, ENTREP2, EPHB6, EPOP, ERBB3, ERV3-1, ESYT3, EVI2B, F2RL2, F8, FAAH2, FABP6, FAM110C, FAM131B, FAM171B, FAM174B, FAM177B, FAM221A, FAM43A, FBLN5, FBN1, FBXL16, FBXO36, FBXW10, FCMR, FES, FEZ1, FFAR4, FGF13, FGF19, FGFR2, FHDC1, FHIT, FIBCD1, FKBP7, FKTN, FLRT3, FNDC11, FNIP2, FOXA3, FOXN2, FOXO1, FOXO4, FRMD3, FRMD5, FRRS1, FRRS1L, FTCDNL1, FUT3, FUT6, FXYD1, FXYD7, FZD8, GABARAPL1, GABPB2, GABRQ, GAL, GALNT12, GALNT16, GALNT5, GALNT9, GARIN1A, GAS7, GATA3, GATA5, GBGT1, GCH1, GDA, GDF7, GDPD1, GFRA1, GFY, GIPC3, GIPR, GJA3, GJB2, GK, GLCCI1, GLCE, GLRB, GLUL, GMPR, GNA15, GNAO1, GNG7, GNGT1, GOLGA7B, GOLGA8N, GOLT1A, GOLT1B, GPR141, GPR143, GPR146, GPR156, GPR160, GPR37, GPR4, GPR78, GPT2, GPX2, GRAMD1C, GREB1, GREB1L, GRID1, GRM4, GSTM3, GXYLT1, H2AC6, H2BC11, H2BC12, H2BC12L, H2BC4, H3C6, H4C14, H4C15, HACD4, HAP1, HAPLN3, HAS2, HBE1, HCK, HCN4, HECA, HENMT1, HES6, HHIP, HHLA2, HK2, HLA-DMA, HMBOX1, HMOX1, HMX1, HMX3, HOMER1, HOXB9, HOXC10, HOXD1, HPCAL4, HRH2, HS2ST1, HS3ST1, HS3ST3B1, HS6ST2, HSD11B1L, HTR7, HTRA3, ID4, IDI1, IDUA, IFITM10, IFNGR1, IGDCC4, IGF2, IGFBPL1, IGFL4, IGLON5, IGSF10, IL18R1, IL1A, IL1B, IL1R2, IL21R, IL23A, IL24, IL2RG, IL33, IL33R, IL34, IL7R, ILDR1, INHBE, INKA2, INSIG1, INSL3, INSYN2B, IQGAP2, IRX4, ISM1, ITFG1, ITGA1, ITGA10, ITGA7, ITGA9, ITGAX, ITGB8, ITIH6, JPH3, KALRN, KAZALD1, KAZN, KCNAB2, KCNC3, KCNG1, KCNH2, KCNJ2, KCNJ4, KCNK13, KCNK3, KCNK6, KCNK9, KCNMB4, KCNN1, KCNS3, KCTD19, KDELR3, KDM7A, KHDRBS3, KIAA0040, KIAA0513, KIF1A, KIF21B, KIF5C, KIRREL2, KISS1, KLHDC8A, KLHL24, KLHL35, KLRG1, KRT222, LAYN, LCA5, LCN12, LCP1, LGALSL, LHFPL4, LHPP, LHX1, LHX6, LINC02210-CRHR1, LIPG, LIPH, LMO2, LMX1B, LOC128125814, LONRF3, LPXN, LRATD1, LRIG1, LRMDA, LRRC32, LRRC4B, LRRN2, LSAMP, LSR, LY96, LYNX1, LYPD3, LZTS3, MAFA, MAGEA2, MAGEA2B, MAGEA9, MAGEA9B, MAGEB6, MAGEC2, MAGED4, MAGED4B, MAGEH1, MAN1A1, MAN1C1, MAN2A1, MANSC1, MAP6, MAPT, MASP1, MAT1A, MCEMP1, MCMDC2, MED12L, MEGF11, MEIOB, MEIOSIN, MESP2, MFHAS1, MFSD2A, MGAT3, MGAT4C, MICU3, MINAR1, MISP3, MLXIPL, MMP1, MMP10, MMP11, MMP2, MMP9, MOB3B, MOCS1, MOXD1, MPC1, MPZ, MS4A15, MSMO1, MT1F, MTSS1, MTURN, MUC13, MUC3A, MYCL, MYO1D, MYOM1, MYPN, MYT1, MYZAP, NACAD, NANOS3, NAT9, NEBL, NEFM, NES, NEU1, NFASC, NFATC4, NGFR, NHLRC3, NHSL2, NIBAN1, NID1, NID2, NIPAL2, NLRC4, NLRP1, NMB, NME8, NMNAT1, NMNAT2, NMRK1, NNT, NOTUM, NOVA2, NPHS1, NPIPB6, NPIPB7, NPIPB8, NPNT, NPTXR, NPY1R, NR4A2, NREP, NRN1, NRXN2, NTN1, NTN5, NUTM2A, NUTM2D, NYAP1, NYNRIN, OGDHL, OLFM1, OLFML2B, OLR1, ONECUT2, OR2I1, OSCAR, OTULINL, OXCT1, OXTR, P2RX4, P3H1, P3R3URF-PIK3R3, PAGE1, PAK3, PAPPA2, PAQR8, PARM1, PCBP3, PCDH1, PCOLCE2, PCSK6, PCSK9, PCYOX1L, PDCD1LG2, PDGFB, PDGFD, PDLIM3, PDZD4, PELI1, PER1, PGBD5, PGPEP1, PHOSPHO1, PI3, PID1, PIEZO2, PIGR, PIK3AP1, PIK3R3, PIPOX, PKIA, PLA1A, PLA2G4A, PLA2G4C, PLD5, PLEK, PLEKHG1, PLEKHH2, PLGLB1, PLGLB2, PLXDC1, PLXNA2, PLXNC1, PNMA3, PNMA8A, PODXL2, POU6F1, PPARA, PPARD, PPEF1, PPM1N, PPP1R14C, PPP1R1A, PPP1R1C, PPP1R3C, PRCD, PRDM1, PRICKLE1, PRKCB, PRKCG, PRKN, PROS1, PROX1, PRR20G, PRSS12, PRSS22, PRSS27, PRSS3, PRSS57, PRUNE2, PSD2, PTAFR, PTGER2, PTGER4, PTGS2, PTH2, PTP4A3, PTPRE, PTPRN2, PTPRR, PURG, PXDN, PXYLP1, PYCR1, RAB11FIP4, RAB37, RAB39B, RAC2, RALGPS1, RASA4, RASA4B, RASAL1, RASD1, RASEF, RASGEF1C, RASGRP1, RASL12, RASSF4, RASSF5, RASSF8, RBFOX3, RBP1, RBP4, RCN3, RCOR2, RCSD1, RDH10, REPS2, RETREG1, RFPL4A, RFPL4AL1, RFTN2, RGCC, RGL1, RHBDL3, RHCG, RILPL2, RIMBP2, RIMKLA, RLF, RNF144B, RNF212, ROBO3, RPS6KA2, RPS6KL1, RRAD, RRAGD, RTN2, RYR1, SAA2, SAA2-SAA4, SAMD12, SATB2, SAXO4, SBK1, SCAMP5, SCARA5, SCD, SCG2, SCN3B, SCN4A, SCN4B, SDC2, SDK1, SDK2, SDR42E1, SEC24A, SEC31B, SELE, SERPINB2, SERPINB7, SERPINE2, SERPINF2, SFRP5, SGPP2, SGSM1, SH2B3, SH2D3C, SH3PXD2A, SH3RF3, SH3TC1, SH3YL1, SHANK1, SHC2, SHC4, SHH, SHISA9, SHISAL1, SHOX2, SHROOM2, SIDT1, SKIL, SLAIN1, SLAMF7, SLC13A5, SLC16A11, SLC16A13, SLC16A2, SLC17A7, SLC1A1, SLC1A2, SLC1A4, SLC22A17, SLC22A31, SLC25A45, SLC26A9, SLC2A13, SLC30A3, SLC31A2, SLC40A1, SLC4A11, SLC51B, SLC52A1, SLC5A5, SLC6A1, SLC6A12, SLC6A15, SLC6A17, SLC7A10, SLC8A1, SLC8A2, SLCO2B1, SLFN12L, SLFN5, SLIT1, SLIT2, SLPI, SMAD9, SMCO2, SMIM24, SMIM3, SMIM39, SMOC1, SMPDL3B, SNAP91, SNCA, SNED1, SNX16, SOX4, SOX8, SPANXB1, SPINT1, SPTBN4, SPTSSB, SQLE, SSTR2, ST6GAL2, ST6GALNAC2, STAC, STAC2, STAC3, STARD4, STARD8, STAT5A, STMN4, STOX1, STX11, SUCO, SUSD4, SUSD6, SWT1, SYCP2, SYN1, SYNGR3, SYP, SYT1, SYT5, SYT7, SYT9, TBC1D8B, TBX3, TBXAS1, TC2N, TCEAL5, TCIM, TCN1, TCP11X1, TCP11X2, TDO2, TDRD5, TENT5A, TEX19, TFF1, TFR2, TGFBR3, THAP2, THRB, THY1, TIMM10B, TIMP1, TIMP3, TINCR, TJP3, TLE2, TLR2, TLR4, TLR5, TMC4, TMEFF1, TMEFF2, TMEM108, TMEM117, TMEM121B, TMEM130, TMEM145, TMEM150C, TMEM151A, TMEM163, TMEM169, TMEM170B, TMEM171, TMEM178B, TMEM179, TMEM221, TMEM255A, TMEM26, TMEM38A, TMEM41B, TMEM45A, TMEM52B, TMEM59L, TMEM61, TMEM86A, TMTC2, TNFRSF1B, TNFRSF21, TNFRSF9, TNFSF15, TNRC6C, TP53INP2, TP63, TPK1, TPPP3, TPST1, TRAF1, TRIB2, TRIM15, TRIM31, TRIM73, TRIM74, TRMT10A, TRO, TRPV3, TSACC, TSC22D3, TSPAN10, TSPAN11, TSPAN2, TSPAN33, TTC13, TTC39B, TTC9, TTLL6, TTLL7, TTYH2, TUBB8, TXNIP, TXNRD3, UBD, UBE2QL1, UGT8, ULBP1, ULBP3, UNC13A, UNC5B, UPK1A, USH1C, USH1G, UST, VCAM1, VCX, VCX3A, VCX3B, VCY, VCY1B, VLDLR, VNN1, VSIG1, VSTM2L, VWA3A, VWA5B2, WIPF3, WIPI1, WNK3, WNT11, WSCD1, YBX2, YPEL2, ZBED3, ZDBF2, ZFHX2, ZFP92, ZFR2, ZMAT3, ZNF197, ZNF28, ZNF365, ZNF470, ZNF554, ZNF570, ZNF571, ZNF583, ZNF585A, ZNF585B, ZNF641, ZNF697, ZNF700, ZNF813, ZNF841, ZNRF1, ZSWIM5
Column: media-3.xlsx-A549_UPREGULATED_ALL-Unnamed_1

Genes (99): ABCB1, ACSL6, ACVR1C, ADAM21, ADCYAP1R1, ANKFN1, ANO9, ARHGAP28, ASPRV1, ATCAY, B3GAT1, BRINP1, C12orf56, C3AR1, C4BPB, CA4, CCND2, CDC50B, CDHR1, CENPVL3, CHP2, DCT, DMRTA2, DYDC2, FGF13, FNDC11, FUT3, FUT6, GFY, GNA15, GPR141, GPR143, GRM4, IL33, ILDR1, ITIH6, KCNK13, KCNK9, LSAMP, MAGEA2, MAGEA2B, MAGEA9, MAGEA9B, MAGEB6, MAGEC2, MASP1, MCEMP1, MEIOSIN, MGAT4C, MMP10, MS4A15, NEFM, PAGE1, PIGR, PIPOX, PLGLB2, PNMA3, PROX1, PRSS57, PSD2, PTH2, PURG, RASD1, RFPL4A, RFPL4AL1, RFTN2, RIMBP2, SAMD12, SCN4B, SELE, SERPINB2, SLC1A2, SLC6A1, SLIT1, SMIM24, SPTSSB, STMN4, TCEAL5, TCP11X1, TCP11X2, TDRD5, TLR2, TMEM108, TMEM179, TMEM26, TMEM52B, TNFSF15, TRIM15, TSPAN11, TUBB8, USH1G, VCX, VCX3A, VCX3B, VCY, VCY1B, VWA3A, WNK3, ZNF700
Column: media-3.xlsx-A549_UPREGULATED_TOP_100_FC-Unnamed_0

Genes (98): ABCB1, ACSL6, ACVR1C, ADAM21, ADCYAP1R1, ANKFN1, ANO9, ARHGAP28, ATCAY, B3GAT1, BRINP1, C12orf56, C3AR1, C4BPB, CA4, CCND2, CDC50B, CDHR1, CENPVL3, CHP2, DCT, DMRTA2, DYDC2, FGF13, FNDC11, FUT3, FUT6, GFY, GNA15, GPR141, GPR143, GRM4, IL33, ILDR1, ITIH6, KCNK13, KCNK9, LSAMP, MAGEA2, MAGEA2B, MAGEA9, MAGEA9B, MAGEB6, MAGEC2, MASP1, MCEMP1, MEIOSIN, MGAT4C, MMP10, MS4A15, NEFM, PAGE1, PIGR, PIPOX, PLGLB2, PNMA3, PROX1, PRSS57, PSD2, PTH2, PURG, RASD1, RFPL4A, RFPL4AL1, RFTN2, RIMBP2, SAMD12, SCN4B, SELE, SERPINB2, SLC1A2, SLC6A1, SLIT1, SMIM24, SPTSSB, STMN4, TCEAL5, TCP11X1, TCP11X2, TDRD5, TLR2, TMEM108, TMEM179, TMEM26, TMEM52B, TNFSF15, TRIM15, TSPAN11, TUBB8, USH1G, VCX, VCX3A, VCX3B, VCY, VCY1B, VWA3A, WNK3, ZNF700
Column: media-3.xlsx-A549_UPREGULATED_TOP_100_FC-Unnamed_1

Genes (649): ABCD3, ABCF1, ACTG1, ACTN4, ADCY6, ADCY7, ADISSP, ADSL, AFG2A, AGPAT2, AGPAT3, AHNAK, AHNAK2, AK4, AKAP7, AKIRIN2, AKR1B10, AKR1C2, ALDH1A1, ALG6, ALYREF, AMMECR1, AMOTL2, ANKRD30A, ANKRD40, ANLN, ANP32A, ANXA13, ANXA2, ANXA8, ANXA8L1, AP4E1, APEH, APMAP, APOL2, ARF1, ARHGAP1, ARHGAP11A, ARHGAP11B, ARL4C, ARL6IP1, ARMH3, ARPP19, ASB4, ASPM, ATAD2, ATAD3A, ATAD3B, ATP10A, ATP5F1B, ATP5MF, ATP5MF-PTCD1, ATP6V0E2, ATP6V1D, ATP8B2, ATP9A, AURKA, AURKB, AVEN, AXL, BATF2, BCS1L, BLOC1S6, BOP1, BRD3, BRIP1, BUB1, BUB1B, C1GALT1C1, C1orf35, C8orf33, CA12, CABLES1, CALR, CAMKK1, CAP1, CARNMT1, CASP2, CASP3, CAV1, CAV2, CBR3, CBX3, CBX6, CCDC34, CCDC43, CCN1, CCN2, CCN5, CCNA2, CCNB1, CCNB2, CCND1, CCND3, CCNF, CCP110, CCT2, CCT4, CCT5, CD37, CD68, CDC20, CDC25A, CDC25C, CDC34, CDC45, CDC6, CDCA3, CDCA5, CDCA7, CDCA8, CDH1, CDK1, CDK8, CDKN3, CENPE, CENPF, CENPH, CENPM, CEP152, CEP89, CES1, CFAP157, CFL2, CHAF1A, CHAF1B, CHEK1, CHML, CHMP7, CHRNE, CHTF8, CIAO2B, CIMIP2A, CIT, CITED2, CKS1B, CLSPN, CMPK2, CMTM6, COASY, COQ3, COX6A1, CRYZ, CTNNAL1, CTPS1, CTSL, CTXN1, CWC27, CYB561, CYB561A3, CYB5B, CYCS, DAPK1, DAW1, DAZAP1, DBF4, DCDC2, DDX39A, DDX60, DDX60L, DEPDC1, DERPC, DHFR, DHX35, DIAPH3, DLAT, DLC1, DLGAP5, DNAJC11, DNAL1, DOHH, DPP3, DPYSL3, DPYSL5, DSP, DTL, DTX3L, DTX4, DUSP1, DYNC1LI2, DYNC2I2, E2F2, E2F8, EDN2, EIF3C, EIF3CL, EIF5A, EIF5AL1, ENC1, ENO1, EPAS1, EPB41L1, EPB41L2, ERAL1, ERCC6L, ERMP1, ERN2, ESCO2, ESPL1, EXOSC9, EXTL3, F2R, FAM20C, FANCD2, FANCD2OS, FAT4, FBXW9, FEN1, FGA, FKBP3, FKBP4, FLNA, FOXM1, FSCN1, FSD1, FUNDC2, FUS, FYTTD1, G3BP1, G6PD, GAL3ST1, GALC, GAPDH, GBP1, GCLC, GFRA2, GGCT, GGT5, GINS2, GINS4, GLE1, GMPS, GNAI2, GNB2, GPAA1, GPAT3, GPN2, GPRIN2, GPS2, GRWD1, GSS, GTPBP4, GTSE1, H2AX, H3-5, HAUS1, HBS1L, HDAC4, HELLS, HERC5, HERC6, HIC1, HIPK2, HJURP, HKDC1, HMGN1, HMGN2, HMMR, HNRNPM, HOXA2, HOXA3, HSDL1, HSP90AA1, HSP90AB1, HSPA1A, HSPA1B, HSPB1, IFI35, IFI44, IFI6, IFIH1, IFIT1, IFIT2, IFIT3, IFIT5, IFITM2, IFNL2, IFT172, IGF2BP3, IGFBP1, IGFBP5, IMP3, IQGAP3, IRF7, ISCA2, ISG15, ISOC1, ITFG2, ITGA3, ITGA6, ITGB4, ITPRIPL2, KANK2, KAT2B, KCNE4, KCTD20, KDM1B, KIF11, KIF15, KIF18B, KIF20A, KIF20B, KIF22, KIF2C, KIF3B, KIF4A, KIFC1, KLF16, KLHL4, KLHL8, KNL1, KNSTRN, KPNA2, KPNA4, KRT18, KRT7, KRT8, L3HYPDH, LAP3, LASP1, LAT2, LCLAT1, LDLRAD3, LGALS3BP, LIG1, LIN28B, LMNB1, LMNB2, LNPK, LOX, LPGAT1, LRFN4, LRP4, LTAP1, LTO1, MANEAL, MAP3K6, MAP7D1, MAPRE1, MCM10, MCM2, MCM3, MCM4, MCM5, MCM6, MCM7, MEAK7, MED20, MET, MGAT2, MICALL1, MINK1, MIPEP, MITF, MKI67, MLF2, MMACHC, MMS19, MORN4, MRFAP1, MRM3, MRPL40, MTCL3, MTMR1, MX1, MX2, MYBL1, MYBL2, MYC, MYDGF, MYH9, MYLK, MYOF, MYRF, NCAPD2, NCAPG, NCAPH, NCBP2AS2, NDC80, NEIL3, NEK2, NEURL1B, NEXN, NFATC2IP, NIPSNAP3A, NME1, NME1-NME2, NOG, NPTN, NPTX1, NPY4R, NPY4R2, NQO2, NR1I3, NR2F2, NR3C1, NRP1, NSF, NT5C3A, NUAK1, NUCLEOLIN, NUDT1, NUP93, NUS1, OAS1, OAS2, OAS3, OASL, OAT, OGFOD1, ORC1, PACSIN3, PADI3, PAFAH1B2, PAICS, PALD1, PARP1, PARP12, PARP14, PARP9, PARVA, PBDC1, PBK, PBX1, PCDHB2, PCED1B, PCLAF, PEX12, PFAS, PFKP, PIF1, PIP4K2B, PKM, PKP3, PLAU, PLCXD1, PLEKHB2, PLIN3, PLK1, PLK4, PLSCR1, PM20D2, PNPT1, POLD2, POLE2, POLR3G, POMK, POTEE, POTEJ, PPIF, PPP1CA, PPP1CC, PPP1R14A, PPP2R1B, PRC1, PRCP, PRDX1, PRIM1, PRKAG2, PRR11, PSMB9, PSMC2, PSPC1, PTGES3, PTGFRN, PTPN1, PTPN11, PTTG1, PUM3, PYGL, RAB6A, RACGAP1, RAD18, RASSF10, RASSF3, RBBP4, RBM43, RCC2, RFC5, RHOD, RIGI, RIPK4, RNASEH1, RNF114, RNF213, RPIA, RPP40, RPS11, RPS4X, RPS6KA4, RRM1, RRM2, RRP1B, RSAD2, RTN4, RYK, S100A4, SACK1A, SACK1D, SAMD15, SAMD9L, SAMHD1, SCCPDH, SEC11A, SEC14L4, SEC24C, SEMA3C, SERINC2, SF3B3, SFN, SFT2D1, SFT2D2, SFXN1, SGK2, SGMS2, SH2D5, SH3BP1, SHCBP1, SIRPB1, SKA3, SKP2, SLBP, SLC25A13, SLC25A16, SLC25A44, SLC35D1, SLC3A2, SLC7A11, SLC7A5, SLF2, SMC1A, SMC4, SMG6, SMN2, SNCG, SNRNP25, SNRPB, SORBS3, SOX7, SP100, SP110, SPAG5, SPC24, SSRP1, STAT1, STAT2, STEAP3, STRAP, SUCLG1, SURF1, SUV39H1, SVBP, SYDE1, SYNC, SYNM, TACC3, TAF5L, TAP2, TBCD, TCP1, TCTN2, TEAD2, TEDC2, TFAP4, TGM2, THAP11, THEMIS2, THSD7A, TIGD1, TIMCC, TK1, TLDC2, TM4SF4, TM9SF1, TMEM14B, TMEM164, TMEM245, TMEM94, TNS2, TNS3, TNS4, TOMM40, TOMM40L, TOMM5, TONSL, TOP2A, TPM1, TPX2, TRANK1, TRAP1, TREX1, TRIM14, TRIM22, TRIM34, TRIM59, TRIM6-TRIM34, TRIP13, TROAP, TRPM8, TSEN34, TSPAN14, TSPAN15, TSPAN6, TSPO, TSPYL4, TSPYL5, TTF2, TUB, TUBA1B, TUBA1C, TUBA4A, TUBB3, TUBB4B, TUBB6, TUBG1, TXNDC17, TXNRD1, UACA, UBA7, UBE2C, UBE2S, UCK2, UHRF1, UNC13D, UNC93B1, UNG, UPK1B, UPK3B, UQCC3, USP18, USP38, VDAC1, VDAC2, VPS11, WDCP, WDR76, WEE1, XRCC2, YWHAB, ZBTB42, ZCWPW2, ZDHHC18, ZFYVE26, ZNF107, ZNF367, ZNF488, ZNF512B, ZNHIT2, ZWINT
Column: media-3.xlsx-A549_DOWNREGULATED_ALL-Unnamed_0

Genes (650): ABCD3, ABCF1, ACTG1, ACTN4, ADCY6, ADCY7, ADISSP, ADSL, AFG2A, AGPAT2, AGPAT3, AHNAK, AHNAK2, AK4, AKAP7, AKIRIN2, AKR1B10, AKR1C2, ALDH1A1, ALG6, ALYREF, AMMECR1, AMOTL2, ANKRD30A, ANKRD40, ANLN, ANP32A, ANXA13, ANXA2, ANXA8, ANXA8L1, AP4E1, APEH, APMAP, APOL2, ARF1, ARHGAP1, ARHGAP11A, ARHGAP11B, ARL4C, ARL6IP1, ARMH3, ARPP19, ASB4, ASPM, ATAD2, ATAD3A, ATAD3B, ATP10A, ATP5F1B, ATP5MF, ATP5MF-PTCD1, ATP6V0E2, ATP6V1D, ATP8B2, ATP9A, AURKA, AURKB, AVEN, AXL, BATF2, BCS1L, BLOC1S6, BOP1, BRD3, BRIP1, BUB1, BUB1B, C1GALT1C1, C1orf35, C8orf33, CA12, CABLES1, CALR, CAMKK1, CAP1, CARNMT1, CASP2, CASP3, CAV1, CAV2, CBR3, CBX3, CBX6, CCDC34, CCDC43, CCN1, CCN2, CCN5, CCNA2, CCNB1, CCNB2, CCND1, CCND3, CCNF, CCP110, CCT2, CCT4, CCT5, CD37, CD68, CDC20, CDC25A, CDC25C, CDC34, CDC45, CDC6, CDCA3, CDCA5, CDCA7, CDCA8, CDH1, CDK1, CDK8, CDKN3, CENPE, CENPF, CENPH, CENPM, CEP152, CEP89, CES1, CFAP157, CFL2, CHAF1A, CHAF1B, CHEK1, CHML, CHMP7, CHRNE, CHTF8, CIAO2B, CIMIP2A, CIT, CITED2, CKS1B, CLSPN, CMPK2, CMTM6, COASY, COQ3, COX6A1, CRYZ, CTNNAL1, CTPS1, CTSL, CTXN1, CWC27, CYB561, CYB561A3, CYB5B, CYCS, DAPK1, DAW1, DAZAP1, DBF4, DCDC2, DDX39A, DDX60, DDX60L, DEPDC1, DERPC, DHFR, DHX35, DIAPH3, DLAT, DLC1, DLGAP5, DNAJC11, DNAL1, DOHH, DPP3, DPYSL3, DPYSL5, DSP, DTL, DTX3L, DTX4, DUSP1, DYNC1LI2, DYNC2I2, E2F2, E2F8, EDN2, EIF3C, EIF3CL, EIF5A, EIF5AL1, ENC1, ENO1, EPAS1, EPB41L1, EPB41L2, ERAL1, ERCC6L, ERMP1, ERN2, ESCO2, ESPL1, EXOSC9, EXTL3, F2R, FAM20C, FANCD2, FANCD2OS, FAT4, FBXW9, FEN1, FGA, FKBP3, FKBP4, FLNA, FOXM1, FSCN1, FSD1, FUNDC2, FUS, FYTTD1, G3BP1, G6PD, GAL3ST1, GALC, GAPDH, GBP1, GCLC, GFRA2, GGCT, GGT5, GINS2, GINS4, GLE1, GMPS, GNAI2, GNB2, GPAA1, GPAT3, GPN2, GPRIN2, GPS2, GRWD1, GSS, GTPBP4, GTSE1, H2AX, H3-5, HAUS1, HBS1L, HDAC4, HELLS, HERC5, HERC6, HIC1, HIPK2, HJURP, HKDC1, HMGN1, HMGN2, HMMR, HNRNPM, HOXA2, HOXA3, HSDL1, HSP90AA1, HSP90AB1, HSPA1A, HSPA1B, HSPB1, IFI35, IFI44, IFI6, IFIH1, IFIT1, IFIT2, IFIT3, IFIT5, IFITM2, IFNL2, IFT172, IGF2BP3, IGFBP1, IGFBP5, IMP3, IQGAP3, IRF7, ISCA2, ISG15, ISOC1, ITFG2, ITGA3, ITGA6, ITGB4, ITPRIPL2, KANK2, KAT2B, KCNE4, KCTD20, KDM1B, KIF11, KIF15, KIF18B, KIF20A, KIF20B, KIF22, KIF2C, KIF3B, KIF4A, KIFC1, KLF16, KLHL4, KLHL8, KNL1, KNSTRN, KPNA2, KPNA4, KRT18, KRT7, KRT8, L3HYPDH, LAP3, LASP1, LAT2, LCLAT1, LDLRAD3, LGALS3BP, LIG1, LIN28B, LMNB1, LMNB2, LNPK, LOX, LPGAT1, LRFN4, LRP4, LTAP1, LTO1, MANEAL, MAP3K6, MAP7D1, MAPRE1, MCM10, MCM2, MCM3, MCM4, MCM5, MCM6, MCM7, MEAK7, MED20, MET, MGAT2, MICALL1, MINK1, MIPEP, MITF, MKI67, MLF2, MMACHC, MMS19, MORN4, MRFAP1, MRM3, MRPL40, MTCL3, MTMR1, MX1, MX2, MYBL1, MYBL2, MYC, MYDGF, MYH9, MYLK, MYOF, MYRF, NCAPD2, NCAPG, NCAPH, NCBP2AS2, NDC80, NEIL3, NEK2, NEURL1B, NEXN, NFATC2IP, NIPSNAP3A, NME1, NME1-NME2, NOG, NPTN, NPTX1, NPY4R, NPY4R2, NQO2, NR1I3, NR2F2, NR3C1, NRP1, NSF, NT5C3A, NUAK1, NUCLEOLIN, NUDT1, NUP93, NUS1, OAS1, OAS2, OAS3, OASL, OAT, OGFOD1, ORC1, PACSIN3, PADI3, PAFAH1B2, PAICS, PALD1, PARP1, PARP12, PARP14, PARP9, PARVA, PBDC1, PBK, PBX1, PCDHB2, PCED1B, PCLAF, PEX12, PFAS, PFKP, PIF1, PIP4K2B, PKM, PKP3, PLAU, PLCXD1, PLEKHB2, PLIN3, PLK1, PLK4, PLSCR1, PM20D2, PNPT1, POLD2, POLE2, POLGARF, POLR3G, POMK, POTEE, POTEJ, PPIF, PPP1CA, PPP1CC, PPP1R14A, PPP2R1B, PRC1, PRCP, PRDX1, PRIM1, PRKAG2, PRR11, PSMB9, PSMC2, PSPC1, PTGES3, PTGFRN, PTPN1, PTPN11, PTTG1, PUM3, PYGL, RAB6A, RACGAP1, RAD18, RASSF10, RASSF3, RBBP4, RBM43, RCC2, RFC5, RHOD, RIGI, RIPK4, RNASEH1, RNF114, RNF213, RPIA, RPP40, RPS11, RPS4X, RPS6KA4, RRM1, RRM2, RRP1B, RSAD2, RTN4, RYK, S100A4, SACK1A, SACK1D, SAMD15, SAMD9L, SAMHD1, SCCPDH, SEC11A, SEC14L4, SEC24C, SEMA3C, SERINC2, SF3B3, SFN, SFT2D1, SFT2D2, SFXN1, SGK2, SGMS2, SH2D5, SH3BP1, SHCBP1, SIRPB1, SKA3, SKP2, SLBP, SLC25A13, SLC25A16, SLC25A44, SLC35D1, SLC3A2, SLC7A11, SLC7A5, SLF2, SMC1A, SMC4, SMG6, SMN2, SNCG, SNRNP25, SNRPB, SORBS3, SOX7, SP100, SP110, SPAG5, SPC24, SSRP1, STAT1, STAT2, STEAP3, STRAP, SUCLG1, SURF1, SUV39H1, SVBP, SYDE1, SYNC, SYNM, TACC3, TAF5L, TAP2, TBCD, TCP1, TCTN2, TEAD2, TEDC2, TFAP4, TGM2, THAP11, THEMIS2, THSD7A, TIGD1, TIMCC, TK1, TLDC2, TM4SF4, TM9SF1, TMEM14B, TMEM164, TMEM245, TMEM94, TNS2, TNS3, TNS4, TOMM40, TOMM40L, TOMM5, TONSL, TOP2A, TPM1, TPX2, TRANK1, TRAP1, TREX1, TRIM14, TRIM22, TRIM34, TRIM59, TRIM6-TRIM34, TRIP13, TROAP, TRPM8, TSEN34, TSPAN14, TSPAN15, TSPAN6, TSPO, TSPYL4, TSPYL5, TTF2, TUB, TUBA1B, TUBA1C, TUBA4A, TUBB3, TUBB4B, TUBB6, TUBG1, TXNDC17, TXNRD1, UACA, UBA7, UBE2C, UBE2S, UCK2, UHRF1, UNC13D, UNC93B1, UNG, UPK1B, UPK3B, UQCC3, USP18, USP38, VDAC1, VDAC2, VPS11, WDCP, WDR76, WEE1, XRCC2, YWHAB, ZBTB42, ZCWPW2, ZDHHC18, ZFYVE26, ZNF107, ZNF367, ZNF488, ZNF512B, ZNHIT2, ZWINT
Column: media-3.xlsx-A549_DOWNREGULATED_ALL-Unnamed_1

Paper: PMC12621981 (part 2 of 3)
